Gene lists read by software from the paper's tables and supplementary files (Rummagene). Names were converted to human gene symbols, whatever the organism studied; row order is not kept.

Genes (30): RAB3A, ITGB1BP2, RAMP1, SPP1, FMOD, NQO1, NUDT14, DNMT3A, MSRB1, MB, IGF2, CDH1, VPS26B, IL18, ISG15, DDO, CAPZB, MAPK12, AQP3, PTGDS, IGFBP5, NUDT2, EEF1A1, CCL4, ACTC1, TSPO, PENK, ST6GALNAC2, MTHFD1, SGCG
Column: pone.0053181.s013.xls-Table_S13-Unnamed_3
Caption: stages of d30, d90 and d150 were down-regulated (Jinhua-down genes) (Table 3; Table S12, **S13**)  155 genes downregulated in longissium dorsi muscles of Jinhua pig versus Landrace at d90 of age stage (Jinhua-d90-LD-down). (XLS)  Click here for additional data file

Genes (44): PC, TSPO, FSCN1, C1QTNF2, BGN, ACLY, IGF2, FABP3, C1QTNF3, AQP1, LPL, ANGPTL2, DKK3, PPP2R1A, ACTC1, ST6GALNAC2, CD47, SERPINH1, PTGDS, ADIPOQ, NUDT14, SCD, DNMT3A, FASN, IGFBP5, NREP, CHRNA1, SLC25A6, CITED1, CCL2, FMOD, COL6A1, MSRB1, CAPZB, PENK, DHRS4, GPX2, SCARB1, COL5A1, NNAT, ENG, NHERF2, GNAI2, FKBP7
Column: pone.0053181.s002.xls-Table_S2-Unnamed_3
Caption: 177 up-regulated genes (d90-up) and 242 down-regulated genes (d90-down) (Table 2; Table S1 and **S2**)  242 genes downregulated in longissium dorsi muscles of jinhua pig at d90 compared with that at d30 age stage (Jinhua-d90-LD-down vs d30). (XLS)  Click here for additional data file

Genes (28): SLPI, PLCD4, TYROBP, CDH1, ALDH2, ACTC1, FOS, RGS2, CLIC1, ADSS1, TSPO, BIN1, LYZ, CLU, ARPC1B, GPX1, PSMB6, PENK, CCL4, CNN1, RND3, MYBPH, ACTB, ROMO1, FCGR3B, GRB2, CALM1, PLAU
Column: pone.0053181.s005.xls-Table_S5-Unnamed_3
Caption: 383 d150-down genes were identified, respectively, when compared with expression at d30 (Table 2; **Table S5**)  106 genes upregulated in longissium dorsi muscles of Landrace at d90 compared with that at d30 age stage (Landrace-d90-LD-up vs d30). (XLS)  Click here for additional data file

Genes (46): FASN, LGALS1, PLAU, HSPH1, LPL, HSP90B1, FOS, PDE4B, MDFIC, CNN1, RGS2, ATP1A1, SELENOW, ACTC1, SCARB1, ROMO1, ADIPOQ, DBI, PLCD4, ACLY, THY1, SCD, LYZ, PENK, MGST1, CCL2, S100A11, PTGR1, LIPE, FABP3, DNAJB1, HSPA5, GPX1, SLPI, COL5A3, DYNLL1, BTG2, OXCT1, KCNJ9, CLIC1, PC, TSPO, RHOB, KLF4, CYP51A1, PEG10
Column: pone.0053181.s009.xls-Table_S9-Unnamed_4
Caption: of d30, d90 and d150 were up-regulated in Jinhua pigs (Jinhua-up genes) (Table 3; **Table S9**)  176 genes upregulated in longissium dorsi muscles of Jinhua pig versus Landrace at d30 of age stage (Jinhua-d30-LD-up). (XLS)  Click here for additional data file

Genes (13): ADIPOQ, LIPE, PDK4, PHYH, OXCT1, GUSB, IGF2, FASN, LPL, PC, LPIN1, SCD, FABP3
Column: pone.0053181.pdf-4-Gene_Symbol

Genes (23): SCD, SERPINE1, CLDN7, ACLY, CES3, FH, RPL23, UNC45B, CAV1, FABP2, HPD, RPL12, CES1, IGF2, STC1, WNT10B, HP, PNMT, PAX3, GPX2, RPL32, DTNBP1, ALOX5AP
Column: pone.0053181.pdf-5-Gene_Symbol

Genes (5): MYOD1, FN1, FMOD, FBN1, FGL2
Column: pone.0053181.pdf-6-Gene_Symbol

Genes (77): ACTB, CAPZB, ZFAND5, COL6A3, USP18, CHRNA1, EPAS1, USP7, PPP1R12A, RNF114, NNAT, EIF4G1, CDK4, UBA1, TOB1, CCL21, GLUL, MYOD1, CLTC, PKM, PNPLA2, NR2F2, LPL, EIF2AK2, FMOD, CD47, BGN, CD74, ADIPOQ, LGALS9, AQP1, ZFX, TGFBR3, IGF2, ENG, SLC2A4, NHERF2, CDH5, CAST, CSNK2B, CD209, DHRS4, PLAGL1, HDLBP, RIGI, RHOB, THBS1, PRKAR2A, CASQ2, ART3, SDHA, COL6A1, ISG15, AGPAT5, PPP1CB, TIMP3, MMP2, IL13RA1, IFITM1, MSN, QKI, ABCA1, GPX2, MX1, GHR, SERPINH1, JUP, COL1A1, C1QA, PYGM, IGFBP5, PPP2R1A, ST6GALNAC2, VCL, SMARCA5, FH, SLC3A2
Column: pone.0053181.s008.xls-Table_S8-Unnamed_3
Caption: identified, respectively, when compared with expression at d30 (Table 2; Table S5, S6, S7, **S8**)  383 genes downregulated in longissium dorsi muscles of Landrace at d150 compared with that at d30 age stage (Landrace-d150-LD-down vs d30). (XLS)  Click here for additional data file

Genes (36): IFITM1, DDO, THBS1, ESD, FH, PHYH, SGCG, ISG15, FBXO32, FMO1, ABCA1, FOXO1, USP18, CHCHD3, TMOD3, RIGI, CLIC5, CHRNA1, MB, PDK4, MYF6, SLC7A7, GRB10, GBP1, COL1A1, GUSB, LPIN1, ZFAND5, ATP1B1, IGF2, EIF4EBP1, RPS4X, PROCR, CYCS, FHL3, IFRD1
Column: pone.0053181.s012.xls-Table_S12-Unnamed_3
Caption: to the stages of d30, d90 and d150 were down-regulated (Jinhua-down genes) (Table 3; **Table S12**)  199 genes downregulated in longissium dorsi muscles of Jinhua pig versus Landrace at d30 of age stage (Jinhua-d30-LD-down). (XLS)  Click here for additional data file

Genes (75): CHRNA1, MSN, ATP2A2, TIMP3, MMP2, MGP, SLC25A6, FASN, LAMB1, COL5A1, CASQ2, IGF2, COL3A1, UBA1, CD74, SMARCA5, IGFBP5, LPL, FBN1, IL13RA1, FYN, CD47, DHRS4, FMOD, EPAS1, MGST1, C1QA, PNPLA2, RHOB, C1QTNF2, C1S, ACTB, AQP1, ADAM10, VCL, COL6A1, PPP1CB, TGFBR3, THY1, COL5A3, BGN, AXL, OGT, ST8SIA4, APOE, SERPINH1, MYL9, MYOD1, VEGFA, EGFR, SCARB1, C1QTNF3, THBS1, UBE2L3, CDH5, ADIPOQ, COL6A3, PKM, FN1, GGTA1, EMP1, NREP, CLTC, CCL21, CDH11, PPP2R1A, PYGM, JUP, PPP1R12A, CAPZB, SERPING1, COL1A1, FKBP7, HDLBP, ENG
Column: pone.0053181.s004.xls-Table_S4-Unnamed_4
Caption: 101 up-regulated (d150-up) genes and 389 down-regulated (d150-down) genes (Table 2; Table S3 and **S4**)  389 genes downregulated in longissium dorsi muscles of jinhua pig at d150 compared with that at d30 age stage (Jinhua-d150-LD-down vs d30). (XLS)  Click here for additional data file

Paper: PMC3536781
